Paper: PMC10791612
Source: Rummagene, which extracts columns of genes from supplementary tables. Genes are given as human symbols even where the study used another organism, and not in the table's order.

Column: 41598_2024_Article_52087.nxml-Table_1-Gene_symbol
Genes (5): CGB5, PDGFRB, SLC10A2, THPO, APOD

Column: 41598_2024_52087_MOESM1_ESM.csv--Immune_checkpoints
Genes (33): CD80, TNFRSF12A, TIGIT, LGALS3, TNFRSF18, CD200R1, TNFRSF14, CD27, TNFSF4, CD28, CEACAM1, TNFSF9, CD86, CD200, PDCD1LG2, LAG3, BTLA, HAVCR2, IL2RB, PDCD1, PVR, ICOS, IDO1, HLA-DRB1, LAIR1, CD274, TNFRSF9, CD40, CD40LG, ADORA2A, CD276, TNFRSF4, CTLA4
